Gene lists read by software from the paper's tables and supplementary files (Rummagene). Names were converted to human gene symbols, whatever the organism studied; row order is not kept.

Genes (18): PFKL, SCN1B, C2CD4C, BCAR1, GOLPH3L, NRTN, PALM3, FXYD7, SLC25A48, ASB8, CACNG4, NAIF1, ASH1L, FBXO28, C3orf80, MED6, KLHDC10, SGPL1
Column: 12951_2023_Article_1941.nxml--Gene-ID
Caption: total of 9356 differentially expressed genes (DEGs, p ≤ 0.05 and log2|fold change| > **1**)  The top 20 DEGsBCAR1KLHDC10NAIF1ASB8FBXO28MED6GOLPH3LPFKLSGPL1ASH1LSLC25A48C3orf80C2CD4CSCN1BRP11-715J22.2PALM3FXYD7RP11-728G15.1CACNG4NRTN

Genes (10): PTEN, BCAR1, BCL2, SLC25A48, C3orf80, FBXO28, KLHDC10, SCN1B, ASB8, PDCD4
Column: 12951_2023_1941_MOESM1_ESM.docx-3-Name
Caption: describe the products at 8 h, 16 h, 24 h, and 32 h (Table **S1**)  Supplementary Material 1

Paper: PMC10245494
